Paper: PMC6295278
Source: Rummagene, which extracts columns of genes from supplementary tables. Genes are given as human symbols even where the study used another organism, and not in the table's order.

Column: v1.xml-TABLE_2-Chemotherapy_only
Genes (29): ABCG1 ACOX2 APBA2 CBFA2T3 CPNE6 DAPK2 EAF2 ELOVL3 FSD2 IL12B KDM2B LGALS3BP MAD1L1 MYO5C NOD2 PKN1 PLBD1 PRDM11 RFC2 RNF145 S1PR1 SLC1A5 SLC45A4 SREBF1 ST7 TIE1 UPF1 USP22 WRAP73
